Paper: PMC5009532
Gene lists read by software from the paper's tables and supplementary files (Rummagene). Names were converted to human gene symbols, whatever the organism studied; row order is not kept.

Column: 12918_2016_315_MOESM5_ESM.xlsx-Sheet1-Gene
Genes (19): AHR ELAVL2 FGF13 GRM5 IGF2BP3 IGFBP2 IQGAP2 KCNQ5 NFIL3 NRSN1 OPCML PAK3 PDE2A PLK2 RGS7 RIMS2 TAGLN3 UNC5A ZNF423

Column: 12918_2016_315_MOESM2_ESM.xlsx-TED-TF
Genes (58): AHR ARNT ATF6 CBFB CEBPA CREB1 CUX1 DAND5 DDIT3 E2F1 E2F2 E2F4 E2F5 EGR1 EGR2 EGR3 GATA1 HAND1 HMX3 HOXA9 LMO2 MAX MEF2A MIA3 MYB MYC MYCN MYOD1 MZF1 NF1 NFIL3 NFYA NFYB NFYC PATZ1 PAX5 PELP1 PLAU POU3F1 PRRX2 PSG1 RFX1 RREB1 SOX9 SP1 SPZ1 TAL1 TCF3 TCF4 TFAP4 TP53 USF2 YY1 ZBTB6 ZIC1 ZIC2 ZNF423 ZSCAN1

Column: 12918_2016_315_MOESM2_ESM.xlsx-TDD-TF
Genes (62): AHR ARNT ATF6 CBFB CEBPA CREB1 CUX1 DAND5 DDIT3 E2F1 E2F2 E2F4 E2F5 EGR1 EGR2 EGR3 ESR1 FOXC1 GATA1 HAND1 HMX3 HOXA5 LMO2 MAX MECOM MIA3 MYB MYC MYCN MYOD1 MZF1 NF1 NFE2L1 NFIL3 NFYA NFYB NFYC PATZ1 PAX5 PELP1 PLAU POU2F2 POU3F1 PSG1 RFX1 RREB1 SOX9 SP1 SPZ1 TAL1 TCF3 TFAP4 TP53 USF1 USF2 XBP1 YY1 ZEB1 ZIC1 ZIC2 ZNF423 ZSCAN1

Column: 12918_2016_315_MOESM3_ESM.xlsx-Supplementary_Table_S2-Gene_Symbol
Genes (87): AHR ATOH7 ATP8A2 BCAN CACNA1B CACNA2D1 CAMK2A CHRM1 CYP26B1 DACH2 DDN DMTN DOC2A DOCK3 ELAVL2 ELOVL4 EPB41L4B ETV1 FGF13 FRMPD4 FXYD7 GABRA1 GALNT17 GRM5 HCN1 HPCA HPCAL4 ICAM5 IGF2BP3 IGFBP2 IPCEF1 IQGAP2 KCNH3 KCNJ3 KCNJ9 KCNQ2 KCNQ5 LDB2 LPCAT4 LRFN5 MAL2 MYC MYCN MYRF NAPB NCDN NEFL NEUROD6 NFIL3 NGEF NRSN1 OLFM3 OPCML PAK3 PALM2AKAP2 PDE2A PEX5L PLK2 PRKCB PRKCZ RAB11FIP4 RAPGEF5 RBP4 RGS7 RIMS2 RIMS3 RSPO2 SEC14L5 SLC17A6 SLC32A1 SLC60A1 SLC7A14 SPOCK3 STMN2 SULT4A1 SYN1 SYT7 TAFA2 TAGLN3 TAL1 TRHDE UBE2QL1 UNC5A VSNL1 VSTM2A VSTM2L ZNF423

Column: 12918_2016_315_MOESM4_ESM.xlsx-Supplementary_Table_S3-Gene
Genes (26): AJAP1 CEBPB CHI3L1 CTSD DCX EGFR FABP7 FBXW7 FSTL1 IDH1 IDH2 IL6 KIF14 MMP9 NAMPT OLIG2 PAX6 PROM1 PTEN PTTG1 REG4 SEMA3B SPARC THY1 VEGFA YBX1

Column: 12918_2016_315_MOESM14_ESM.xlsx-5_studies-CCGA_Drug_targets
Genes (167): ABCC8 ADCY1 ADRA1B ADRA2A ADRA2C ADRB1 AKR1C1 AKR1C3 ALDH1A1 ALDH1A3 ANXA1 ANXA2 AQP1 AR ASPA BBOX1 BCAT1 C1QA C1R C1S CA10 CA11 CA12 CA3 CA9 CACNA2D3 CALY CARTPT CCKBR CCL2 CD3D CD44 CD52 CD86 CHRM3 CHRNA9 CHRNB2 CNR1 COL1A1 COL1A2 COL3A1 CP CRH CXCR4 CYP3A5 EDNRB EGFR ESRRG F2R F5 FGFR2 FGFR3 FOLH1 FOS GABBR2 GABRA1 GABRA2 GABRA4 GABRA5 GABRB1 GABRB3 GABRD GABRG1 GABRG2 GABRQ GAD1 GAD2 GJA1 GLS GPX3 GPX8 GRIA2 GRID2 GRIK1 GRIN1 GRIN2A GRIN2C GRIN3A GRM1 GRM3 GSTT1 HLA-DQB1 HLA-DRB1 HMOX1 HRH3 HSD17B6 HTR2A HTR2C IGFBP3 IL1B IL2RA KCNA1 KCND2 KCNJ12 KCNJ3 KCNJ6 KCNK1 KCNMA1 KCNN3 KCNQ2 LPL LRAT LRP2 LYZ MAOB ME1 MMP11 MMP14 MMP19 MMP7 MTHFD2 NNMT NPY2R NR0B1 NTRK2 NTSR2 OPRK1 OXTR P2RY12 PCSK1 PCSK2 PDE1A PDE2A PDGFRA PLAT PLAU PLAUR PLCL1 PRKCB PROS1 PTGER4 PTGS2 PYGL RBP1 RET RNASE1 RRM2 S100A1 S100A4 SCN2A SCN2B SCN3B SERPINA5 SLC12A5 SLC16A3 SLC1A2 SLC1A6 SLC32A1 SLC6A1 SMPD3 SNAP25 SST SSTR1 SSTR2 STMN4 SYTL4 TF TFPI THBD TLR2 TNF TOP2A TRPM8 TUBA4A TYMS VCAM1 VEGFA

Column: 12918_2016_315_MOESM14_ESM.xlsx-5_studies-TCGA_Drug_targets
Genes (91): ABAT ABL1 ACSL1 ACSL3 ACSL4 ALDH3B1 ALOX5 ANXA1 ANXA2 ASL BDKRB2 BLVRB CA10 CA4 CALM1 CASP1 CCR5 CD4 CKB COL1A1 COL1A2 CPQ DNMT1 EGFR FCGR2A FCGR2B FGFR3 FOLR2 GABRA3 GABRB2 GJA1 GRIA2 GRID2 GRIK1 GRIK5 GRM1 GRM3 GSK3B GSTA4 GSTK1 HDAC2 HPRT1 HSP90B1 IL1R1 IMPA1 ITGA4 ITGB2 KCNJ3 KCNK1 KYNU LMAN1 MAP2 MDH1 MGST2 MGST3 MMP15 MMP16 NDUFS3 NR0B1 NRP1 NTSR2 P3H3 P4HA2 PDE10A PIPOX PLAU PLAUR PLCL1 PLOD3 PROCR PTGER4 PYGL S100A13 S100A4 SCN3A SERPINE1 SIRT5 SLC12A4 SLC16A3 SLC16A7 SLC1A1 SLC6A9 ST14 STMN4 TARS1 THBD TLR2 TNFRSF1B TOP1 TOP2B VDR
